Paper: PMC12381683
Gene lists read by software from the paper's tables and supplementary files (Rummagene). Names were converted to human gene symbols, whatever the organism studied; row order is not kept.

Column: fvets-12-1573093.nxml-Table_1-Gene; Table_1.xlsx-Sheet1-Gene
Genes (28): ALDH5A1, AXIN2, BET1, CEP112, DGKE, DLGAP3, DNAH7, GJA4, GJB3, GPLD1, HNF4A, KDM4C, KIAA0319, LINGO1, PCDH15, PKIG, PPP2R2B, PTGER3, R3HDML, SERINC3, SOX5, STK17B, STXBP6, TTPAL, UTRN, ZBTB35, ZNF438, ZRANB2
